Paper: PMC8518018
Gene lists read by software from the paper's tables and supplementary files (Rummagene). Names were converted to human gene symbols, whatever the organism studied; row order is not kept.

Column: jcav12p6773.nxml--Genes
Caption: co-existing tumors share nearly all of the somatic mutations, such as driver mutations in ARID**1**  Critical genetic changes in endometriosis-associated OCCCARID1APIK3CAMETHNF-1βXRCC5PTCH2eEF1A2miR-191
Genes (5): ARID1A, MET, PIK3CA, PTCH2, XRCC5
